Paper: PMC9867224
Gene lists read by software from the paper's tables and supplementary files (Rummagene). Names were converted to human gene symbols, whatever the organism studied; row order is not kept.

Column: medicina-59-00139.nxml--Gene_Type
Caption: several chemokine genes including CXCL16 (p = 0.043, cor = 0.34; Figure 9A and **Table 3**)  The correlation of ARHGAP21 and immune-related genescorChemokine genesCCL28CCL13Immunoinhibitory genesPDCD1LG2KIR2DL1KDRCD274Immunostimulatory genesTNFSF18PVRENTPD1CD28
Genes (10): CCL13, CCL28, CD274, CD28, ENTPD1, KDR, KIR2DL1, PDCD1LG2, PVR, TNFSF18
